Source: Rummagene, which extracts columns of genes from supplementary tables. Genes are given as human symbols even where the study used another organism, and not in the table's order.

Genes (20): AURKA BUB1 CCNB2 CDC20 CDC6 CDKN3 CENPF CHEK1 FOXM1 HMMR KIF11 MCM2 MCM4 MELK PTTG1 TOP2A TPX2 TRIP13 TYMS UBE2C
Column: life-11-00636.nxml--Gene_Symbol
Caption: HMMR, MELK, PTTG1, TOP2A, TPX2, TRIP13, TYMS, UBE2C. Their biological roles are listed in **Table 7**  Biological functions of 20 hub genes. The biological roles of the 20 core genes are listedMCM2TOP2ACDC20CCNB2BUB1TPX2UBE2CCENPFCDC6AURKAMCM4TYMSCDKN3PTTG1KIF11MELKFOXM1HMMRCHEK1TRIP13

Paper: PMC8304581
